Paper: PMC7944936
Source: Rummagene, which extracts columns of genes from supplementary tables. Genes are given as human symbols even where the study used another organism, and not in the table's order.

Column: NIHMS1609346-supplement-1609346_SuppTables.xlsx-S2-Supplementary_Table_2_Leukemogenic_driver_mutations_queried_in_this_study
Caption: observational epidemiologic studies to discover the inherited genetic causes and phenotypic consequences of CHIP (**Supplementary Table 1**)
Genes (73): ASXL1, ASXL2, BCOR, BCORL1, BRAF, BRCC3, CBL, CBLB, CEBPA, CREBBP, CSF1R, CSF3R, CTCF, CUX1, DNMT3A, EED, EP300, ETNK1, ETV6, EZH2, FLT3, GATA1, GATA2, GATA3, GNA13, GNAS, GNB1, IDH1, IDH2, IKZF1, IKZF2, IKZF3, JAK1, JAK2, JAK3, KDM6A, KIT, KMT2A, KRAS, LUC7L2, MPL, NF1, NPM1, NRAS, PDS5B, PDSS2, PHF6, PHIP, PPM1D, PRPF40B, PRPF8, PTEN, PTPN11, RAD21, RUNX1, SETBP1, SETD2, SETDB1, SF1, SF3A1, SF3B1, SMC1A, SMC3, SRSF2, STAG1, STAG2, SUZ12, TET2, TP53, U2AF1, U2AF2, WT1, ZRSR2

Column: NIHMS1609346-supplement-1609346_SuppTables.xlsx-S3-Unnamed_5
Caption: observational epidemiologic studies to discover the inherited genetic causes and phenotypic consequences of CHIP (**Supplementary Table 1**)
Genes (55): ASXL1, ASXL2, BCOR, BCORL1, BRAF, BRCC3, CBL, CEBPA, CREBBP, CTCF, CUX1, DNMT3A, EED, EP300, ETNK1, ETV6, EZH2, GATA2, GNAS, GNB1, IDH1, IDH2, IKZF1, IKZF2, JAK2, KDM6A, KIT, KRAS, MPL, NF1, NPM1, NRAS, PDS5B, PHF6, PHIP, PPM1D, PRPF8, PTEN, PTPN11, RAD21, RUNX1, SETBP1, SETD2, SETDB1, SF3B1, SMC3, SRSF2, STAG1, STAG2, SUZ12, TET2, TP53, U2AF1, WT1, ZRSR2

Column: NIHMS1609346-supplement-1609346_SuppTables.xlsx-S5-Unnamed_5; NIHMS1609346-supplement-1609346_SuppTables.xlsx-S6-Unnamed_5; NIHMS1609346-supplement-1609346_SuppTables.xlsx-S7-Unnamed_5
Caption: observational epidemiologic studies to discover the inherited genetic causes and phenotypic consequences of CHIP (**Supplementary Table 1**)
Genes (8): ASXL1, DNMT3A, JAK2, PPM1D, SF3B1, SRSF2, TET2, TP53

Column: NIHMS1609346-supplement-1609346_SuppTables.xlsx-S7-Supplementary_Table_7_Association_of_CHIP_with_inflammatory_traits
Caption: observational epidemiologic studies to discover the inherited genetic causes and phenotypic consequences of CHIP (**Supplementary Table 1**)
Genes (15): CCL2, CD40, CRP, ICAM1, IL10, IL18, IL6, MMP9, MPO, SELE, SELP, TNF, TNFRSF11B, TNFRSF1A, TNFRSF1B

Column: NIHMS1609346-supplement-1609346_SuppTables.xlsx-S11-Unnamed_3
Caption: observational epidemiologic studies to discover the inherited genetic causes and phenotypic consequences of CHIP (**Supplementary Table 1**)
Genes (20): AIM2, ARHGEF6, C20orf141, CCDC83, CD72, CFI, DDX17, DENND1A, DIAPH2, FOXO1, FOXP4, HAPLN1, KLF2, LIPH, MPP2, NFIL3, OTULIN, PRRG1, SYNE2, ZSCAN9

Column: NIHMS1609346-supplement-1609346_SuppTables.xlsx-S13-Supplementary_Table_13_Rare_variants_burden_test_associating_with_CHIP_Clone_Size
Caption: observational epidemiologic studies to discover the inherited genetic causes and phenotypic consequences of CHIP (**Supplementary Table 1**)
Genes (19): ANKRD28, ATIC, BROX, C6orf47, CDCA2, CDYL2, DYNLRB2, EMP3, HIGD2B, IFNA1, KCNE2, KRTAP11-1, NXPE3, SAP130, SLC44A4, SNAPC1, STIMATE, TMEM38A, ZNF454
